Paper: PMC11846456
Gene lists read by software from the paper's tables and supplementary files (Rummagene). Names were converted to human gene symbols, whatever the organism studied; row order is not kept.

Column: 12906_2025_4774_MOESM1_ESM.docx-1-Short_name_of_protein
Genes (56): ACHE, AHR, AKR1C3, ALB, ALDH1B1, AR, CBS, CFTR, CNR1, CREB1, CXCL12, CYP19A1, CYP1A1, CYP1A2, CYP1B1, CYP2C9, CYP3A4, DPP4, ESR1, ESR2, FAAH, FGF2, GABBR2, GABRB1, GSK3B, GSTM1, HMGCR, HRAS, HSD17B1, HSD17B2, IL2, MAOA, MMP1, MMP2, MMP9, MPO, MTNR1A, MTNR1B, NDUFA5, NDUFA6, NDUFS4, NEK6, NFKB1, PGF, PPARA, PPARD, PPARG, ROCK1, SELP, SHBG, SLC22A3, TLR2, TRPV1, TTR, VEGFA, XDH

Column: 12906_2025_4774_MOESM1_ESM.docx-3-Gene_name
Genes (28): AKR1C3, ALDH1B1, CBS, CNR1, CXCL12, CYP1B1, CYP3A4, ESR1, ESR2, FAAH, FGF2, HMGCR, HRAS, HSD17B2, IL2, MMP1, MMP9, NDUFA5, NDUFA6, NDUFS4, NFKB1, PPARG, SELP, TLR2, TRPV1, TTR, VEGFA, XDH

Column: 12906_2025_4774_MOESM1_ESM.docx-3-Gene_name_1
Genes (28): ACHE, AHR, ALB, AR, CFTR, CREB1, CYP19A1, CYP1A1, CYP1A2, CYP2C9, DPP4, GABBR2, GABRB1, GSK3B, GSTM1, HSD17B1, MAOA, MMP2, MPO, MTNR1A, MTNR1B, NEK6, PGF, PPARA, PPARD, ROCK1, SHBG, SLC22A3
